Paper: PMC9073396
Source: Rummagene, which extracts columns of genes from supplementary tables. Genes are given as human symbols even where the study used another organism, and not in the table's order.

Column: mmc2.xlsx-Supplementary_Table_S1-Unnamed_2
Caption: line,24 1,313 genes were commonly considered as target genes of miR-634 (Figures 1C and **Table S1**)  Table S1. List of 1,313 genes commonly overlapped from two analyses that were defined as genes directly targeted by miR-634 in SAS and A431 cells
Genes (1297): KDSR, TMED1, CCT4, GLRX5, UBE2L6, KLC2, SELENOI, PINLYP, GLB1L2, GINS4, TSPO, KBTBD4, TIMP3, FERRY3, GPX1, ZNF444, RAB40B, NGDN, NHLRC2, RAB17, DHRS4L2, SPINT2, TBC1D22A, ATL3, RUBCN, MORF4L2, B9D1, SCYL3, PSAT1, SURF4, SNX12, ERBB2, TMEM214, PSME4, STYX, IMPDH1, HMGXB4, SERINC2, SLC25A3, LSM10, MRTO4, AGFG1, PITPNA, TMEM40, ELAC2, VPS36, GHITM, TRIM33, ERH, ACTR1A, ECI1, BOLA2B, SUCLA2, BMS1, LMBRD1, DYNLT2B, PTP4A2, MAPK3, PROCR, PCYT2, ANKRD37, TEDC2, RASSF5, PDP2, CDK9, SLC44A2, STIM1, CLASP2, ADSS2, ANKHD1, PFKFB2, TPST2, FSTL3, DEPP1, CTNNBIP1, ATP5MF, TNPO1, HIPK1, EYA3, PRMT1, BPNT2, WDR89, MPV17, RSPH3, ATP6V1F, XXYLT1, MAGT1, IDNK, NELFB, SPATA2L, SIDT2, BEND3, RIOX1, PIAS4, AGMAT, DHRS13, IGBP1, ATP6V0B, CNPPD1, PNPO, ABTB1, GYG1, CDKN2D, PIM3, MTPN, SDC4, ATP7A, KCNK5, MRPL55, VDAC1, SUV39H1, VPS29, PGM3, IL17D, DNM1L, AGA, PEBP1, SIRT3, FKBP3, SLC39A9, PCMTD2, BOLA1, AMMECR1L, MED30, TOR3A, CCNDBP1, GTPBP6, MOCOS, RAMAC, ATP5MG, RTF2, EIF2B4, NECTIN2, EEF1D, SERTAD1, TEDC1, MYO9A, REXO2, XCR1, CHKA, ZBTB5, PNKP, ZMYND19, ACADM, PI4K2A, MRPS30, INTS11, ITGB1BP1, TMEM248, PIGL, EEF2K, LRPAP1, LY6E, BCAR1, TBC1D9B, PPP3CC, PLK4, INTS15, PXMP4, ZDHHC16, SSU72, SMIM12, MMUT, AACS, NT5M, RAB11A, UFC1, BET1L, LNX2, DMAP1, TMEM186, PCYOX1, ARPC1B, BLZF1, TIMP4, VKORC1, NIPSNAP1, TRIP13, TRAPPC5, TSPAN5, AP1M2, CCDC88B, RUFY1, RRP1, SNX19, ITGA3, PANX1, EML3, SACK1D, RXRA, TST, RGS19, ZNF124, OSTF1, SLC9A5, IKBKG, B4GALT3, NDUFAF7, GRPEL2, ALG6, PACRGL, MED13L, PLPP6, MB21D2, CYB5R1, MPZL3, FAM241B, CERS6, ARFGAP1, TRIM24, SLC25A4, ARF5, DNAJC14, ZNF558, DCTN4, EARS2, SPR, WDR54, VOPP1, XPO1, ARFIP1, DDX51, HSD17B7, RYR1, INPP1, NUDT21, SFT2D1, POTEF, GAREM2, GDI1, SYK, IQSEC1, USP24, MGAT2, PHC2, MRPS33, GNA13, NSUN3, ATP5F1B, CXCL16, OAT, STRC, GJC2, IFRD1, SLC25A36, PITPNB, NAIF1, USP11, ADCY7, HECTD3, RPL7L1, CYTH2, AKIRIN2, DEDD, NDUFV1, DYRK3, ENC1, WDR59, XPNPEP3, WBP2, APEH, NUSAP1, ASCL2, A4GALT, TMEM45A, CEP20, UROD, PPP1R16A, NOL3, ALKBH4, DUS2, CASP9, ZNRF1, RNF187, CERK, FKBP1A, SIKE1, TRIM26, DHPS, DAGLB, DNAJA4, PRKACA, FJX1, TMCO1, UBL4A, NCDN, LAPTM4B, PEX3, IL15, UBALD2, PARD6G, CYBC1, IQGAP2, PARP12, PLAU, PLAAT3, TADA2A, C1orf174, DPF1, ABCC5, TMEM50A, KYAT3, ZNF324, SLC4A2, UPF1, AURKAIP1, ACTR3, PRNP, DOK4, USP13, BTBD10, SNX21, MYDGF, DECR2, MYO19, SCAMP3, PANK1, IGF2BP3, TRMO, BOK, FITM2, LGMN, RNF41, FRMD4B, NXN, STK25, GNAI2, COX6C, ALKBH6, REPIN1, QDPR, HSPA8, SSH3, CUEDC2, APEX1, EEF1AKMT1, VDAC2, CDC34, TMEM160, RBM39, ATG7, DENND4B, CNP, EFCAB14, NDUFS2, MRPL10, LDB1, RCE1, FEZ2, MR1, MIPEP, ZCCHC4, PRMT2, TM2D3, CERS2, NSUN4, SLK, PUSL1, GRB10, MBP, SUCLG2, MED27, RPUSD4, EIF4H, TARBP1, SLC12A9, HAUS2, HTATIP2, ATP13A1, ACTR5, LARS2, HARS2, NTHL1, YKT6, RAB1A, RNLS, LY9, SSBP4, WDR5, EBP, F2RL1, TUBB2A, SNRNP35, ANXA7, PDE9A, MSTO1, ESCO2, DDX27, PRPF18, EIF2D, ENKD1, EIF5A2, NAGS, STAT2, POMGNT2, LDHA, METRNL, KLHL21, KCNJ14, EIF2B3, DDX6, TNNT1, MED18, MAP4K2, UQCR11, AP3S2, PCGF1, PIGV, CXCR3, ERP29, IDH3B, SMG6, SAR1B, ILF2, RETREG2, STK11IP, PDK1, MECP2, SRSF7, UTP15, PELI3, EMP1, NQO1, BBS2, SMIM29, TFCP2, PLEKHB2, COQ9, EEF1G, HAT1, COASY, SEC11A, ERRFI1, RADX, SERINC3, GDAP2, NT5DC1, ALG2, FADS3, RAB38, DNAJA3, CTSL, KAZALD1, RIC8A, CMTR1, GMPPB, NUP85, GNL3, GJB3, XPO5, SLC25A17, MAPK1IP1L, CUL4B, VPS39, NAXE, TMEM250, PSMA2, HEATR3, WDR73, GRAMD4, TAX1BP3, FNTB, STMP1, GALNT2, BARD1, IDS, FUNDC1, PM20D2, TARDBP, KCTD10, VAMP3, CD63, GRWD1, VAC14, FAM13B, FKBP9, ATXN7L3, RABAC1, NOB1, TPRG1L, ZNF234, PGD, TAF1D, API5, DHX8, ESRRA, FAM168B, EFCAB11, MUTYH, SNU13, RNF224, SCAND1, KPNA4, CENPW, AATF, EMC8, TMEM182, PAAF1, ATP5MGL, MTMR2, COPS7A, TBC1D8, CCDC167, PANK2, TMEM107, APIP, ENOSF1, RPF2, RGS14, ANAPC11, PITHD1, SLC35E3, EXOSC9, ZNF436, RAB6C, S100A2, CKS1B, PIP4K2B, MRPS16, NASP, CALHM6, ACVR1, STIMATE, MRFAP1, CMTR2, NHERF1, ACTL6A, METTL21A, TLNRD1, CACFD1, GGCT, RRP1B, LRRC56, GRPEL1, RGL2, POLG, RPGR, ZHX1-C8orf76, BTBD3, UPF3B, CRYL1, TMEM79, CLASRP, HSPBP1, H2AZ1, ATP6V1B2, ISCA2, POLD2, ISG20L2, FBXO33, HOXA10, MC1R, VEZT, BFSP1, TFAM, HYOU1, SNRPB, CRYZ, CCAR2, GFM2, VPS72, CHMP1B, ABHD17B, NPLOC4, SERPINB8, YWHAG, PARP9, UQCC1, KLF6, NECTIN4, CHKB, EDC3, GEMIN2, GFPT1, SAP130, IFITM3, INTS14, GPN3, SMAD1, CEP72, MAT2B, TMEM141, ZNF134, GSPT1, SARAF, RHBDD2, ZNF263, UHRF2, CHD2, ALKBH7, CDH1, GRB14, ARL4C, GNAI1, UBE2Q1, ZNF24, TTC19, MGAT5, BAHD1, CDC26, DIABLO, SEC23A, R3HDM4, DUX4, ADCY9, HDAC3, HPS6, MPV17L2, SAR1A, ST3GAL4, ISY1, TMED9, ING3, PEX6, ABI1, GOLPH3, PSMD4, AAR2, BAIAP2, UBA2, PLPP2, ZNF696, TMEM219, JAGN1, PRCP, CCT8, SNX3, PRRC2C, TMEM129, ARPC5L, ACTG1, MAP3K1, SRXN1, TRMT2B, ATP2B4, IFITM1, ZNF587B, IGFBP6, DISP2, PPP1CB, GJB5, RNF213, BRF2, TKFC, PPAT, H3C3, DNM2, SDF2, AGPAT2, GPAT4, ARF1, ANXA4, PRORP, DCXR, FERMT1, CISD1, GPT2, AK3, HMGN4, ARMC5, APEX2, S100A14, BCORL1, MRPL45, SETMAR, GSK3A, ATG16L2, RUVBL1, RYK, HSPA2, HACL1, SCPEP1, MYBL1, C1S, LRRFIP1, BIRC2, ARL14EP, PGF, CEP43, ANKS6, METTL17, WDR41, FSTL1, HERPUD1, KCTD5, UTP14C, IER2, PAFAH1B3, RPS16, SLC39A14, SPIDR, B3GAT3, BCL2L1, PPP3CA, CUL5, SLC9D1, DHX32, NCAPH2, PHETA1, ABTB2, RPL41, PLEKHJ1, ZNF576, PYCR1, SESN2, RGS2, PCGF3, RASEF, TOR4A, MYO1B, TUBGCP4, PLEKHH3, LGALS8, TANGO6, TYW2, TFDP1, CSK, POLRMT, TANC1, ZNF668, ACOT7, TATDN2, IMPA1, GRHL1, IFIT2, ACP6, NAXD, KYNU, HRK, RSBN1L, SDF4, KDF1, PRMT6, PRADC1, PDXP, SLC45A3, DTYMK, NEMP2, FLVCR1, MTX1, YWHAB, YME1L1, APH1B, CENPM, RAD51C, PMF1, PFN2, RILPL2, C12orf56, TRIM68, ANKZF1, TSC1, CNPY3, ATAD1, TRIM4, TRAF3IP2, RPIA, FGFR3, UNC93B1, SAMD10, MOB3C, TRABD2A, CHAC2, RNF223, HLCS, FUNDC2, MAPK9, LTO1, HEXD, GOLGA1, EEA1, NUP155, CDIPT, LGALS1, PXN, QTRT2, DHRS4, C2orf72, PEX26, ABCF2, SSR2, DLG3, SLC19A1, TMEM51, SKAP2, AGGF1, EIF3J, NELFE, ZBTB2, GSKIP, DHDH, PMP22, UCN, SPSB2, NDE1, ERCC6L, PPP2R5B, ACOT1, DDX28, COPG1, SLC61A1, TMT1A, ANKRD40, ZNF497, MRPL40, GNG10, TMEM39A, ZMYND11, VAV3, TM9SF1, CNOT6, TMCO6, SPRING1, SLC8B1, ADK, MRPS2, PQBP1, SLC25A13, TRAPPC3, TMEM126B, MAGEA4, YWHAE, TNK1, CREG1, ARPC5, CCDC9B, FAAP100, MTG1, ITPRIP, EML2, PIGZ, MFSD1, ALG12, TNRC6B, DYNC1LI1, PPA1, TTYH3, DENND2D, IL1B, MRPS27, PRRC1, MDH1, LAMTOR4, NIBAN2, ACTL10, NPEPL1, STX5, COPB1, ZNF90, CBX7, TMEM35B, TNFAIP8, IFT54, WFDC3, CFAP410, SLC25A38, THBS1, KRT15, ZWINT, EMC10, RNASEH2C, OSGEP, PLEKHO1, EHMT2, PTGER4, RGS12, DET1, DND1, SLC1A5, C8orf33, SRSF2, GTPBP1, PSMD2, GADD45A, EOLA2, EMC7, TRIB3, FBXO2, DGUOK, PSMG3, EIF4E, CNOT8, CCDC43, ATP6V1E1, FDPS, TMEM223, SH2B3, FLCN, NPHP4, TXNRD1, GDF15, TRRAP, SYTL3, HS1BP3, FUCA2, PRB1, PHLDA2, ALG1, VPS45, CARHSP1, SENP2, GPAA1, CWC27, ENSA, EPCAM, RFFL, MED10, RNPEP, USB1, PIK3R1, RHOBTB3, CBR4, MTFR1L, POLR3D, RBX1, CAMKK2, CTSB, LEMD2, ADORA2B, NUDT2, TRAF5, NHP2, RFX2, PINK1, NT5C3A, CTNNBL1, BLOC1S3, DENND11, PLEKHF2, EXTL2, SLC25A19, HAUS4, MECOM, AGK, FASN, NUDT8, CCNB1IP1, THAP11, PCCB, ABHD8, PSEN2, ELP5, TMOD3, CCS, TTC27, CCSER2, MBD1, UBE2V2, INTS13, KIF3B, TRAM1, PAOX, BIRC5, TMEM52, STARD7, TPM1, CALM2, ZNF219, C3orf52, TBCE, TM7SF2, JCAD, FKBP8, DMAC2, SLC6A8, ITGBL1, TUT1, CDCA5, MYL6, VGLL3, SEC61G, BLOC1S2, ARHGEF39, ATG13, GLS, AK4, SLC38A5, TSEN34, ENAH, METRN, TM7SF3, ADISSP, MESP2, ASB6, NRARP, YIPF6, IVD, EPAS1, RFC2, RAB5C, LSM5, STK26, NT5C3B, SDSL, ATG101, POLM, SCAMP4, FAM234B, POFUT4, PSMC2, ZNF384, CREB3, UBXN6, TRPT1, ZNF416, FBXO8, UFSP2, AMACR, CDS2, NSMCE3, B3GALT4, ALG1L2, GCA, H3-5, SLC2A1, HIGD1A, DEXI, CS, RAB21, PPP1R14C, APRT, AIM2, MLST8, CABLES2, POLD3, MEAF6, APTX, MBIP, ZCWPW1, DDX55, C1orf122, METTL27, TSPAN6, POMGNT1, SDE2, EXOSC1, SACK1A, TNS3, ADNP2, MED22, ARTN, MIOS, PSMA1, PCID2, LPCAT4, LDAF1, TSNAX, CTDSP2, TMEM128, DHX36, NAA30, BRD3, SLC71A1, UAP1, SLC25A22, ASMTL, MEX3C, RAB43, PRDX5, RBM23, CALR, FOS, DDR1, IFI27L1, SLC35A4, TSC22D1, NUDT15, PLD6, ORC1, SLC66A2, ANAPC4, THUMPD2, PGRMC2, ADPGK, IGSF8, ZNF71, FANCE, MARK2, CENPK, FAM50A, NT5C, ALKBH5, SKIC3, RAB15, GNAQ, EHD2, MAGEF1, TRAF7, ZBTB7B, TSPAN33, NOAZFP, HNRNPLL, GALK2, GSDMD, SECTM1, OCIAD2, GTPBP2, PIGB, SNX11, NUDT16L1, NMB, RBMXL1, MRPL23, TXNDC17, CLSTN1, CCNO, LANCL1, TBC1D10A, CDK8, TRIM27, WDR43, UQCRC2, RETREG3, EPB41L1, UQCRB, CYB561A3, CLPB, POLR1F, PRAF2, PPP1R14B, INSIG1, PGLS, SLC39A6, ZNF579, PRKCZ, NFKBIE, DCP2, FKBP2, ABCD4, ADCK2, YEATS4, TOMM5, UBE3C, GOT1, AFAP1L1, KLK6, KLHL8, TMEM38B, CEP41, POLE3, EHD4, DOLK, PHF5A, C3orf18, COQ10A, MORF4L1, EI24, P4HA2, BLVRA, C6orf47, ZNF581, ITFG2, XTBD1, GART, NIF3L1, SLC35G1, STAU2, OTUB1, DDHD2, SIAH2, NUP93, ATG4A, FAM174A, EEF1E1, TSFM, PHF13, APP, ATXN1L, ZNF22, LIN7B, ZNF446, C17orf58, BUB3, DOHH, HBEGF, BMP2, HADH, MTFR1, DNAJB6, RAB5A, AHCYL2, PPME1, DARS1, OPA1, CHEK2, LYPLA2, SH3BP5L, CCNB1, DLST, SP3, SHCBP1, RHBDF2, SQOR, PIGG, ZNF609, GPR137, NOP2, CSNK2A1, NDRG2, OST4, SMNDC1, IRF2BP2, PDPK1, KLC3, CHPF2, SOX15, RETSAT, SLC31A1, PEX7, SSNA1, OXSM, WBP1L, MVP, MORN4, INSIG2, RAB6A, RRM2, ZNF30, LTAP1, AAMP, CHRNA5, VMA22, ST3GAL5, MRPL32, SLC12A2, GLUL, YRDC, ESRP2, ARHGEF10L, WHR1, SNX13, TIMMDC1, ATP6V0C, EEF1A1, SH3GLB2, CTDNEP1, ELAVL2, AURKB, DPM1, KDM4A, AFG3L2, ZFP91, TMEM14A, CDCA7, HACL2, CD151, SMPD2, FANCC, ZNF551, HMGN1, ARHGEF19, STARD4, PLAAT4, CCT7, RPS6KA1, DENND2B, RNF19B, ZNF584, LETMD1, SNRPD3, LPCAT3, ATP5MC3, CENATAC, MMP14, PARVB, KAT2A, FAM89B, ARHGAP22, SUCLG1, TMEM18, ARL16, MRPL12, DRG1, PMVK, STX10, GTF3C2, MIEN1, UQCRH, DBR1, TIMM17A, AP2M1, DKC1, DIMT1, ZNF688, IMP4, SLC15A4, SFT2D2, TNS4, ACSF3, NR3C1, IQCB1, ABCD3, UBXN1, GET4, MLX, ZNF837, PRRG1
